Paper: PMC3296129
Gene lists read by software from the paper's tables and supplementary files (Rummagene). Names were converted to human gene symbols, whatever the organism studied; row order is not kept.

Column: v1.xml-Table_2-Gene
Genes (6): KANK1 AP4B1 AP4M1 AP4S1 GAD1 AP4E1
